Gene lists read by software from the paper's tables and supplementary files (Rummagene). Names were converted to human gene symbols, whatever the organism studied; row order is not kept.

Genes (770): FADD BMAL1 SCGB2A2 OR5M11 ZDHHC13 WEE1 OR5W2 PLEKHA7 OR4D10 SELENOH LDHA CCDC73 PTH OR52E2 OR8I2 SLC22A10 OR52J3 SART1 BBS1 SLC5A12 YPEL4 API5 RNASEH2C FAM111A CCKBR C11orf86 OR51A2 ABCC8 LGR4 OR51F2 RBM14 PLAAT2 MS4A6A STIM1 TCIRG1 FERMT3 OR51B6 TCP11L1 MMP26 GLYATL1 OR9Q1 OR52I1 SLC43A1 RAG2 OR5L1 PGA5 OR4C11 NELL1 FEN1 RAB3IL1 OR6Q1 OR56A1 MOB2 WDR74 OR5AK2 OR52B6 OR5T3 PPP6R3 CATSPER1 TIGD3 CAPN1 CTNND1 IGF2 MS4A7 MS4A12 BDNF OR4X2 ZNF143 TRIM64C SCGB1A1 AHNAK OR5I1 SAA1 KRTAP5-8 OR51I2 OR4C46 SAC3D1 RCN1 OR8U3 LMO2 RCE1 OR2AG1 POLR2G CD59 OR4S2 ANO5 SYT13 RBM14-RBM4 SCGB1D4 LDHAL6A RPS6KB2 BRMS1 MRPL11 FANCF OR5P2 APLNR IMMP1L HTATIP2 OR51B2 CARNS1 LRRC4C CALCB TRPM5 LTO1 OR56A3 RRAS2 OR4D6 NUDT22 FAU FAR1 PRR5L KRTAP5-6 AKIP1 MS4A3 CSTPP1 MS4A2 UBQLNL OLFML1 MTCH2 APIP SVIP OR10A4 DNHD1 C11orf91 FRMD8 MUC5B PIK3C2A CD5 STX3 OR52B4 MRGPRG OR4A5 CD248 OR2D3 PLAAT3 LRRC55 CTSD TBX10 OR2AG2 KDM2A OR51E2 MPEG1 ATG2A SLC35C1 MYBPC3 TPH1 FBXO3 DDB2 CSKMT RHOG NUP160 GRK2 SLC17A6 HSD17B12 CDC42BPG DGKZ IFTAP PRRG4 MADD CNTF OR9G9 OR52E6 POLA2 ZFP91 OR10A5 CPSF7 OR51M1 TM7SF2 MS4A10 PRDX5 RASSF10 OR2D2 CFL1 CNIH2 OR56B4 EIF4G2 SLC15A3 SLC39A13 IPO7 TMEM179B SNX32 KAT5 ABTB2 SLC22A24 FADS3 MICAL2 SPTBN2 NRXN2 KCNQ1 CCDC88B UEVLD ALDH3B2 IGSF22 TOLLIP B3GAT3 OR5P3 OR4C12 FJX1 NAV2 OR51B4 SAXO4 LRP5 OR5M3 TMEM134 OR4C15 SNX15 TMEM258 TMEM132A CYB561A3 FOLH1 OR4B1 CDC42EP2 ARFIP2 SPON1 SMPD1 MRGPRX1 OR5D18 APBB1 PC OR5AP2 NADSYN1 OR4C13 PRMT3 PYGM CNGA4 NCR3LG1 OR4A15 GAL3ST3 EHD1 OVOL1 OR9I1 MUC2 RAB1B DDB1 TRIM68 DHCR7 FNBP4 ZBED5 ATL3 FREY1 PLAAT4 HPS5 CTSW ACCSL KMT5B RIN1 NXF1 USP47 PACS1 OR52A1 MYRF OR52W1 RBM4 OR52D1 MRPL16 OOSP2 TMEM223 RPL27A OR56A5 SLC22A25 KCNK4 TSPAN18 OR52N4 CAVIN3 OR10A2 RAPSN RNF141 OR5F1 FOSL1 ASRGL1 EML3 OR5AR1 OR51G2 RIC3 DCHS1 OR8J3 OR8U8 SPTY2D1 PGA4 HBD FAM89B TRIM34 VWCE CYB5R2 RBM4B VPS37C GPHA2 FAM111B MPPED2 OR52A5 DRAP1 RTN3 MRGPRX3 LYVE1 CHRM1 TH TRIM5 DEPDC7 NAA40 IGHMBP2 TMX2 SMTNL1 ZP1 TPP1 OR51E1 LPXN MRGPRX4 SYT12 SF3B2 MARK2 ARHGAP1 OR52H1 PPP1R14B SCGB1D1 OR10W1 GSTP1 ATG13 SCYL1 ARL14EP CTR9 BTBD10 INS CELF1 E2F8 OR5A2 YIF1A SDHAF2 CCDC85B BEST1 OR5M8 MS4A4A SF1 PPFIA1 SYT7 CD82 ESRRA SIPA1 OR5D16 TCN1 PTPN5 SLC1A2 NPAS4 MAJIN SPI1 MS4A13 TRIM48 OR4X1 AIP FAM180B LMO1 PHLDA2 PTPRCAP OR5B2 UBE2L6 CCS LTBP3 OR5M1 PRG2 CNOT12 OR5M9 ART1 ZNF195 OR10A3 HBE1 FSHB DPF2 SLC25A45 PPP2R5B EHF OR10Q1 ELF5 KRTAP5-9 TRIM51 MRPL49 SLC22A12 NUP98 AGBL2 DENND5A KIAA1549L EIF3F GPR137 KCNA4 EFEMP2 LSP1 MEN1 PPP1CA ZNF215 CSRP3 NAALADL1 FADS2 OR1S1 SYVN1 TRIM21 ELP4 PTGDR2 CRY2 OR51I1 OR9G1 C11orf68 POLD4 SSRP1 C11orf96 OR51Q1 OR52E8 MS4A8 ASCL2 PPFIBP2 CHRM4 TRAF6 KRTAP5-2 SCUBE2 PTPMT1 NR1H3 OR51L1 MYEOV KRTAP5-7 NDUFV1 CLCF1 ASCL3 OR5T1 LDHC SLC67A1 ALX4 OR10A6 SERPING1 FGF4 IRAG1 CATSPERZ INSC LRFN4 ILK CABP2 TUB SAA2-SAA4 HNRNPUL2 ZDHHC5 OR52K1 MED19 OR52L1 HBB CDK2AP2 OR51T1 NUCB2 NLRP10 OR52B2 GAL CD6 MRPL17 KRTAP5-5 SHANK2 OR4C6 OR5B17 PDE3B RAG1 CST6 TESMIN OR4S1 MDK INCENP ZDHHC24 FLRT1 PITPNM1 ACP2 KIF18A RHOD SLC43A3 GLYAT FGF19 C11orf24 MYOD1 BTBD18 OR8H1 GANAB TAF10 ALKBH3 LRRC10B F2 KRTAP5-4 INS-IGF2 OR56A4 SCGB2A1 MUC6 ARFGAP2 LRP4 OR51D1 DNAJC4 CCDC87 SYT9 TRIM44 DAGLA ZBTB3 C11orf21 CCND1 SLC29A2 KRTAP5-11 TRIM6-TRIM34 NDUFS3 TNNI2 ALDH3B1 STK33 PSMC3 LGALS12 UQCC3 FIBP MRPL21 TRMT112 TMEM86A TTC9C OR8H3 PTPRJ OR51B5 KCNJ11 TMEM138 OR5J2 P2RX3 BATF2 OR9Q2 MAP3K11 RPS13 BANF1 OR8K3 ADM OR8K1 MS4A15 KBTBD4 PSMA1 OR4A16 OR5D14 CORO1B MS4A1 TAF6L BBOX1 AMBRA1 OR52R1 KCNC1 NAP1L4 DNAJC24 VEGFB MRGPRD CHKA STX5 TRIM6 MS4A6E PAX6 OR52N5 CCDC86 CREB3L1 GTF2H1 OR51V1 HPX OR5AN1 TSPAN32 NRIP3 ANO3 DBX1 CTTN KCNK7 PRDM11 CDKN1C MAP4K2 TIMM10 OR8J1 KRTAP5-3 RTN4RL2 CKAP5 ANO1 OR5T2 DCDC1 OR51A4 CALCA NUDT8 HARBI1 OR5L2 EIF1AD ACY3 OR51A7 TSGA10IP ARL2 QSER1 OR4C16 PLAAT5 MTA2 TEAD1 TMEM216 ANKRD13D SSH3 TUT1 TRPT1 OR51G1 UBQLN3 SLC22A6 EIF3M DTX4 PEX16 DUSP8 HIPK3 MRGPRX2 LIN7C OR56B1 TBC1D10C OR4C45 RASGRP2 LRRN4CL GPR152 AP2A2 LUZP2 OR52I2 ZNF214 NLRP14 PATL1 CAPRIN1 SCGB1D2 RELA OR51S1 ACCS NAT10 TRIM22 MRGPRE CD44 TMEM151A PLCB3 BAD SWAP70 OR4D11 CLP1 USH1C MS4A14 MUS81 C1QTNF4 FHIP1B EXT2 FKBP2 ZNRD2 OR8U1 CDCA5 MRPL23 SAAL1 ZFTA KRTAP5-1 CARS1 TRIM66 ROM1 TNNT3 STIP1 SLC22A8 OR52N2 LDLRAD3 C11orf58 GALNT18 TKFC PCNX3 WT1 TPCN2 UBXN1 CHST1 OR5B21 PAMR1 OR10V1 INTS5 COPB1 TIMM10B TMEM41B OSBPL5 FTH1 COX8A LARGE2 OR52K2 CABP4 PDHX SLC3A2 METTL15 OR5A1 OR5B12 DPP3 TMEM109 OR5D13 SYT8 PELI3 OTUB1 SOX6 OR52N1 OR1S2 OR5B3 OR4C3 CYP2R1 TSSC4 OR4D9 OR52M1 CHRNA10 RCOR2 PARVA OR9G4 CSTF3 RAD9A FGF3 CPT1A CTSF OR4A47 ART5 SPINDOC FADS1 GNG3 PGA3 MAPK8IP1 SLC22A9 FIBIN UNC93B1 CSNK2A3 MUC15 CCDC34 SAA2 EEF1G ACTN3 COMMD9 IFITM10 SAA4 MACROD1 OR51F1 PACSIN3 OR6A2 TTC17 AMPD3 SERGEF OR8H2 PGAP2 TRIM3 PRPF19 OVCH2 OR52E4 OR5M10 KRTAP5-10 SBF2 HBG1 NDUFS8 EHBP1L1 GAS2 PHF21A C11orf16 C11orf42 CD81 OR5AS1 OR8K5 OR4P4 CAT DENND2B SPDYC SLC6A5 TMEM9B OSBP OR10AG1 RRM1 MS4A5 RPS6KA4 ZFPL1 TP53I11 GLYATL2 RBMXL2 DKK3 KLC2 TOP6BL RRP8 BRSK2 BSCL2 HBG2 MRGPRF PRG3 ZNF408 ZNHIT2 TSG101 SLC22A11
Column: 12967_2024_4968_MOESM2_ESM.xlsx-Table_S8_Significant_cytobands-Unnamed_41

Genes (776): PDXDC1 DRC4 CRYM TSC2 GP2 FBXL19 MT1M PSMB10 RBBP6 HP SRCAP TMEM231 CD19 DCTPP1 CORO7-PAM16 RPGRIP1L SLX1B ITGAD NHERF2 CCL17 KCNG4 ZFP1 KATNIP E2F4 PTX4 CASKIN1 TNP2 MRPS34 CTRL HEATR3 PAGR1 HCFC1R1 VAC14 ARMC5 ZNF598 EME2 ZNF48 GFER GOT2 C16orf82 CLMB ESRP2 AXIN1 RHBDL1 TK2 ZCCHC14 IL4R THUMPD1 NUTF2 SLC38A8 SCNN1B ZNF646 WDR90 ORAI3 GRIN2A FOXC2 CLCN7 UQCC4 FBXO31 NUDT16L1 GNPTG SHCBP1 ZP2 GPT2 DNAAF1 PRSS53 CES2 MATCAP1 PRSS22 C16orf78 NDRG4 NPIPB3 TAF1C EMC8 CKLF RRN3 EDC4 COG8 IFT140 WFDC1 RAB40C USP7 GNAO1 LCAT PRSS54 IL17C CLN3 SYNGR3 GPR139 GPRC5B CORO7 CIAO3 TBC1D24 CCDC78 HAPSTR1 NMRAL1 NTAN1 SLC5A11 HERPUD1 IGFALS TUBB3 TERF2 WWP2 DPEP3 CNTNAP4 GSG1L RAB26 KDM8 ZNF205 CHTF18 PDF TPSB2 ZDHHC1 ZKSCAN2 TAT TMC5 CDH15 MSRB1 PRKCB EMP2 FANCA TLCD3B CARHSP1 PRM3 EXOSC6 CNOT1 COG7 LDAF1 DPEP1 IST1 TMEM114 DNAAF8 NOD2 MT1E MT1G SLX4 CEP20 PLCG2 TSNAXIP1 ZC3H18 UNKL STX4 PSKH1 VPS35L WWOX IRF8 C16orf95 ATP6V0C PRM1 ELOB NSMCE1 SLC7A6OS METTL22 ARL6IP1 MBTPS1 DRC7 PDPR TRAP1 LRRC36 TXNDC11 FHOD1 C16orf54 MLKL SNAI3 ZNF843 ERI2 IL27 NLRC5 HSF4 POLR3E PGP CDIPT CORO1A SLC22A31 GINS3 DNAJA3 FA2H CLDN9 NOMO1 NOMO3 CENPT PRR35 CBFB SOCS1 RSPRY1 C16orf46 RNF166 SH2B1 ZDHHC7 TXNL4B ALDOA SDR42E1 PYCARD TPPP3 METTL26 EEF2K PLEKHG4 MTHFSD CDK10 DNASE1 SPIRE2 SLC5A2 HSBP1 GAN NPW BCKDK RMI2 NDE1 KAT8 TP53TG3C DEF8 HIRIP3 DDX19B SLC7A5 CTRB2 UBN1 TMEM186 HMOX2 SGF29 TBC1D10B ZNF668 TMEM170A WDR24 PRSS27 MPHOSPH6 PKD1 CAPNS2 MPG RHBDF1 PRSS41 TRAF7 ATXN1L PHKG2 CLEC3A AP1G1 PAM16 ZNF276 MVP CMTM2 RNF151 RRAD RFWD3 TCF25 MYH11 ADCY9 MPV17L OTOA BRD7 RPS15A AMDHD2 KIFC3 CPNE2 TEKT5 RNF40 C1QTNF8 CFAP20 PDZD9 GGA2 TRADD TIGD7 PARD6A MARF1 CX3CL1 CYBA MT2A RUSF1 PALB2 JMJD8 ITGAX IRX3 SLC12A4 CRISPLD2 CDYL2 CETP NECAB2 NHLRC4 CDH1 CA7 CEMP1 TVP23A SULT1A1 MLST8 VAT1L ZNF23 GINS2 TRAPPC2L ZNF688 ITFG1 QPRT ARHGDIG CDH5 IL32 FOXL1 ZNF771 PYDC1 TERB1 ZNF75A RPL13 DPEP2 CDT1 ADGRG5 TGFB1I1 RIPOR1 UBFD1 AQP8 PHAF1 VASN PKMYT1 C16orf89 CLEC18A CHST5 RPS2 CLEC16A MAF SNTB2 XYLT1 ZG16B AHSP MLYCD PRSS33 ATP6V0D1 ITGAM JPH3 BCAR1 NKD1 CHP2 YPEL3 HSD17B2 FOXF1 SETD1A SALL1 SIAH1 COG4 TRIM72 BCO1 ARHGAP17 CMC2 FAM234A ABAT IRX5 NDUFAB1 CNGB1 APRT CTCF KARS1 DEXI NFATC2IP PSME3IP1 MGRN1 GSE1 ATXN2L ZNF263 DNAJA2 PDPK1 BFAR ROGDI KREMEN2 PLK1 IQCK DECR2 NTN3 LMF1 FBRS SMG1 ZNF764 HBQ1 MT1A NQO1 GDE1 NAA60 ZNF500 SETD6 MT4 CYLD NOXO1 ZNF689 RANBP10 CD2BP2 CHTF8 NUP93 IL21R RPL3L STX1B GTF3C1 ZNF267 SPATA2L CFAP263 ENKD1 PRSS8 KLHDC4 CARMIL2 KIF22 NME4 TUFM ZNF174 PIEZO1 KIAA0513 LDHD CMTM4 VPS9D1 METRN KRABD5 PHLPP2 ATP2C2 KCTD5 NDUFB10 ZFHX3 RBL2 CDH16 ECI1 EIF3CL GNG13 CDH13 PABPN1L ADGRG1 VWA3A SCNN1G ST3GAL2 MT1H CPPED1 ERCC4 MEFV LYRM1 CCP110 MAPK3 TPSG1 ITPRIPL2 WFIKKN1 BAIAP3 CIAPIN1 ADAMTS18 CHMP1A CMIP ALG1 MT1B ZNF469 FBXL8 CCL22 TANGO6 BOLA2B ABCC6 CKLF-CMTM1 PRDM7 GALNS PAQR4 PDILT USP31 HBM MOSMO CRAMP1 DDX28 ZG16 COX6A2 ACSM1 ATP2A1 TSR3 CLDN6 HYDIN SHISA9 ACD NUDT7 B3GNT9 POLR3K LAT TPSD1 HS3ST6 FUS IFT38 SNRNP25 TP53TG3 TFAP4 MVD OGFOD1 CDH11 TBL3 TNFRSF12A GCSH DCTN5 CHST4 KCTD13 EARS2 ANKS4B HAGH ERN2 SOX8 VKORC1 ABCC1 NFATC3 GABARAPL2 CPNE7 IGSF6 FBXL16 ZNF821 FAHD1 CCDC102A TNFRSF17 SEPHS2 GLG1 NOL3 CCNF UQCRC2 PKD1L3 MSLN NETO2 PPL SLC38A7 SRL SPATA33 HSD3B7 SRRM2 ZNF319 CDH8 ZSCAN32 ANTKMT PLA2G15 SMPD3 ABCA3 VPS4A TP53TG3B MCRIP2 CHST6 CHD9 N4BP1 CDH3 KATNB1 CFDP1 SULT1A3 CMTM3 TPSAB1 CMTM1 UTP4 INO80E SPN PRRT2 CENPN GREP1 MARVELD3 HPR ACSF3 GDPD3 NUDT21 MAPK8IP3 ARL2BP AARS1 CMTR2 GSPT1 HDIP1 TELO2 MT1F DDX19A FLYWCH1 FCSK UBE2I CES4A CTF1 ZSCAN10 C16orf86 BMERB1 EXOC3L1 PKD1L2 NOB1 ABCC11 NME3 DNAH3 NUBP2 BEAN1 CYB5B AGRP RSL1D1 PDIA2 ADGRG3 HBA2 KLHL36 EIF3C HSDL1 PLLP HAGHL COQ9 HBA1 CIBAR2 METTL9 C16orf96 FLYWCH2 ZFPM1 CACNG3 CDR2 PRM2 ZNF785 ZNF778 BANP TMEM219 XPO6 MT1X DCUN1D3 IRX6 CCDC154 SPSB3 SNX29 PRSS36 NRN1L PSMD7 ACSM5 EEF2KMT CBFA2T3 VPS35 ORC6 SYT17 CDIP1 PPP4C ZNF19 NPRL3 ZNF423 COTL1 MON1B NTHL1 DHODH AKTIP CSNK2A2 CNEP1R1 PIGQ NLRC3 ASPHD1 PMFBP1 ZNF768 DUS2 MMP25 CES3 NIP7 RBFOX1 SULT1A4 ELMO3 ANKRD11 PRMT7 PARN ZFP90 DBNDD1 RPUSD1 OSGIN1 BCL7C MAZ SNN ATF7IP2 HBZ SLC7A6 TAOK2 ADAD2 SPMIP8 OR1F1 ATMIN GLYR1 MYL11 TMEM204 CIITA ZNRF1 SEC14L5 MTSS2 GFOD2 NAGPA CAPN15 BBS2 DYNC1LI2 WDR59 SLC12A3 LITAF PRR14 PRSS21 PLA2G10 MEAK7 SYCE1L PMM2 RAB11FIP3 CREBBP RNPS1 MMP15 CACNA1H LUC7L TERF2IP ADCY7 ITGAL RABEP2 SEZ6L2 STUB1 SLC9A5 SPNS1 ACSM2A MRTFB SPG7 MC1R ABCC12 GLIS2 CBLN1 DOK4 DOC2A FTO DHX38 ACSM3 KNOP1 LONP2 TEDC2 POLR2C ZNF747 COX4I1 SF3B3 CALB2 E4F1 LPCAT2 ANKS3 DYNLRB2 COQ7 AMFR ZNF597 PGAP6 THAP11 CES1 SLC6A2 UMOD UBALD1 HS3ST4 HAS3 TNRC6A MMP2 CIAO2B BRICD5 OR2C1 ZNF213 CTU2 MYLK3 DNASE1L2 SSTR5 SULT1A2 ZNF629 NOMO2 TENT4B CA5A MRPL28 CLEC18B RGS11 TMC7 USB1 KCTD19 MT3 CFAP119 HS3ST2 NAE1 APOBR THOC6 MAP1LC3B SBK1 SLX1A LCMT1 NUBP1 CES5A FIMP1 PDP2 TMEM208 PHKB CTRB1 NFAT5 IL34 SNX20 HSD11B2 NUPR1 ZNF200 TMED6 MEIOB TOX3 ADAT1 ZC3H7A BOLA2 ACSM2B BICDL2 USP10 RHOT2 CLEC18C C16orf90 TBX6
Column: 12967_2024_4968_MOESM2_ESM.xlsx-Table_S8_Significant_cytobands-Unnamed_42

Genes (660): ZNF222 MYADM GARIN5B ZNF841 SUPT5H ACP4 CCDC106 NAT14 SIGLEC8 ZNF420 ZNF83 A1BG ZNF701 POLD1 PRKCG BCL2L12 ZC3H4 SNRPD2 KLK11 PPP6R1 RDH13 YIF1B TEAD2 ZFP36 ZNF544 ZNF616 ZNF784 ZNF584 PPP5C HNRNPL CARD8 SULT2A1 C19orf47 ZSCAN5A NR1H2 ZNF347 RPS11 LILRB4 NCR1 VSIG10L TOMM40 ZNF530 AKT2 FBXO46 ZNF773 ZNF221 VSTM1 ZNF296 ZNF432 CLC LILRA4 PAK4 CEACAM19 ZNF112 CYP2A6 ZFP28 ZNF284 MED25 VN1R1 LILRB1 ZNF160 ZNF780A EXOC3L2 PIH1D1 KIR3DL1 CATSPERG SIPA1L3 ZNF416 PTPRH ZNF865 TMC4 CEACAM1 TBC1D17 SPTBN4 LILRA1 MBOAT7 PSG4 KIR2DL1 MEGF8 ZNF765 ZNF880 ZNF569 LYPD5 PRR19 ZNF607 RELB ZNF256 APOC1 SACK1E SBK2 EGLN2 TARM1 BCAT2 DEDD2 B9D2 ZNF776 LIG1 EIF3K DMWD LILRB3 KLK1 CIC KDELR1 PPM1N RPS5 LGALS13 ARHGAP35 CEACAM16 NOP53 ZNF274 GARIN5A ZNF772 KLK9 PSMC4 ZNF578 LILRA3 BCAM ZNF551 PSG9 WDR87 CA11 KIR2DL3 ZNF180 ZNF320 CBLC FBXO17 RINL SPACA4 RPS9 ZNF547 ZNF528 PRRG2 DBP ZNF814 POLR1G SIGLEC10 MYH14 EML2 GMFG C5AR2 ZNF135 PRPF31 SIRT2 ASPDH BRSK1 SIGLECL1 SPACA6 MARK4 MYPOP AP2A1 ITPKC MAP3K10 LENG8 CXCL17 GPR32 LAIR1 SIGLEC12 ZNF614 HIF3A CDC42EP5 KASH5 ACTMAP DUXA BCKDHA ZNF541 SHISA7 TEX101 PAFAH1B3 CLPTM1 UBE2S TMEM145 ZNF324 PSG3 CEACAM7 LYPD3 DHDH SBK3 CABP5 MZF1 CNOT3 ZNF582 HNRNPUL1 SYCN TRAPPC6A NTN5 SIGLEC14 ZNF579 LYPD4 NLRP12 ZNF225 ZNF428 FPR1 CYP2B6 PPP1R13L PPP1R15A RPL13A LMTK3 ZNF613 DMPK IGSF23 NOSIP PSG11 RAB4B ZSCAN22 LILRB2 SIGLEC9 ZNF761 LILRB5 C19orf73 CCDC61 TSKS BAX PSMD8 IL4I1 TMEM190 TMEM160 TMEM238 PVR AKT1S1 ZNF665 PPFIA3 CACNG6 ZIK1 ZNF600 AXL CEACAM5 FGF21 ZNF571 TFPT CGB7 ZNF570 CEACAM8 ZNF585B ZNF587B CLDND2 LILRA6 ZNF226 ZNF805 ISOC2 ZNF577 PSG7 NDUFA3 SCAF1 ZNF850 RPL28 APOC4 RPL18 ZNF576 NLRP13 ZNF845 ZNF418 KLK4 C19orf81 ZNF114 CPT1C GGN TMEM143 ADM5 DYRK1B ZIM3 DLL3 CACNG8 CCDC8 PLAUR ACP7 NLRP11 TSEN34 NLRP9 ZSCAN4 ERCC2 ZNF524 ZNF611 NAPA RFPL4A CYP2S1 ZNF229 DACT3 LGALS7 CTU1 LAIR2 KLK8 ETFB ZNF329 FCGBP NOVA2 ZNF235 FCGRT GP6 PNMA8A IFNL1 BLOC1S3 LENG1 FCAR SIGLEC11 ZNF264 PLD3 NTF4 EHD2 CYP2F1 RABAC1 ZNF324B ZNF546 CCDC9 IL11 SLC8A2 SIX5 RRAS ETHE1 SIGLEC7 CEACAM21 ZNF543 ZNF480 PSG5 GNG8 ZNF581 PSG1 ZNF468 KCNC3 CALM3 TNNI3 HSPBP1 LGALS7B EXOSC5 STRN4 SAMD4B ERICH4 POU2F2 ZNF540 SHKBP1 MED29 KLK14 FPR3 ZNF224 KCNJ14 DHX34 PRX ZNF17 ZNF583 MAP4K1 PRR12 HRC SLC27A5 ZNF816 FKRP ZNF383 VRK3 PNKP ZNF527 OPA3 LENG9 ZNF568 PRKD2 ZNF132 FLT3LG FTL ZNF534 CRX IGLON5 ZNF749 KCNN4 ZNF585A TGFB1 SLC17A7 ZNF829 PSG6 ZNF471 NECTIN2 ZNF419 XRCC1 ZNF227 ZNF446 NLRP2 ZSCAN5B ZNF813 COQ8B ZFP30 IZUMO2 U2AF2 ZBTB45 HSD17B14 GSK3A KLK6 IGFL1 ZNF71 ZNF677 VN1R4 ERCC1 ZNF610 ZNF331 CGB1 EID2 HAS1 GIPR KLC3 MRPS12 BCL3 ERVV-1 ZIM2 SERTAD3 CD177 KIR3DL3 LGALS4 DMRTC2 ZNF230 IRF2BP1 NCCRP1 SIGLEC5 SPRED3 PLA2G4C ZNF155 CD37 ACTN4 ZNF606 PPP1R12C PNMA8B GRWD1 LRRC4B RUVBL2 CLEC11A ATF5 RPS16 ZSCAN1 MIA SIGLEC6 SELENOW ZNF667 ZNF671 ELSPBP1 IRF3 ZNF345 CGB5 PPP1R14A EPS8L1 KLK15 EMC10 PPP1R37 CEACAM3 MAMSTR TMEM91 JOSD2 LGALS16 B3GNT8 CYP2A7 TMEM150B SPHK2 ZNF628 ARHGEF1 SIGLEC16 ZNF787 SYT5 NPAS1 ZNF283 KLK12 SYT3 CGB2 ZNF470 UBE2M TULP2 LIN7B ZNF285 IFNL3 LIM2 NUP62 ODAD1 CACNG7 ZNF575 NLRP8 KIR2DL4 VASP ZNF134 EID2B ZNF549 ATP1A3 CEACAM6 RCN3 NAPSA ZNF548 CCNP CYP2A13 FBL GPR4 NUCB1 LEUTX RTN2 CEACAM20 FOSB TSLIG3C SYNGR4 ALDH16A1 LTBP4 PSG8 CLASRP NUMBL TTC9B CEACAM18 ZNF211 SPIB SLC1A5 RYR1 RASIP1 SMG9 FBXO27 CYTH2 CNFN ZNF586 SHANK1 TMEM86B ZNF573 AP2S1 GRIK5 SLC6A16 ZSCAN18 IZUMO1 KLK5 DKKL1 NFKBIB SAE1 ZNF525 SRRM5 SELENOV ZNF780B OSCAR SNRNP70 ZNF350 PGLYRP1 ZNF550 CGB8 LILRA5 ZNF45 NLRP5 ZNF234 FPR2 GYS1 RSPH6A VN1R2 SARS2 BSPH1 BICRA DPRX LGALS14 ZNF415 NLRP7 ZNF835 KLK10 ZNF574 SULT2B1 KIR2DS4 SPINT2 KIR3DL2 ZNF8 IGFL2 PRMT1 APOC2 USP29 IRGQ DNAAF3 ZNF793 PTH2 ZNF587 PPP2R1A ZNF875 KCNK6 ERF PSG2 CKM NANOS2 LHB ZNF816-ZNF321P RASGRP4 PLEKHA4 INAFM1 FUT2 ZNF552 LRFN1 KMT5C TNNT1 QPCTL EMP3 GEMIN7 C19orf18 ZNF580 HIPK4 DMAC2 FUZ ZNF837 FUT1 FIZ1 TTYH1 ZNF615 PHLDB3 ERVV-2 ZNF304 TIMM50 KPTN FOXA3 NKPD1 KCNA7 PEG3 CHMP2A IGFL4 RPS19 ZNF766 C5AR1 IGFL3 NKG7 KLK13 LILRA2 ZNF28 BLVRB C19orf33 COX6B2 SNRPA TRIM28 IFNL2 PTOV1 ECH1 SYMPK IRGC CD33 EPN1 ZNF404 ZNF526 ZNF649 PLEKHG2 KLK7 ZNF223 GRIN2D NLRP4 MYBPC2 ZNF444 GALP TRPM4 ZNF808 ZNF836 AURKC PTGIR TPRX1 SERTAD1 CCDC97 ZNF790 APOE ZNF233 ZNF417 CADM4 ZNF473 KLK2 ZNF175 CAPN12 CEACAM4 MEIS3 SSC5D DPF1 LIPE PAF1 CD79A KLK3 ZNF497 ZNF460 ZNF154 BBC3
Column: 12967_2024_4968_MOESM2_ESM.xlsx-Table_S8_Significant_cytobands-Unnamed_43

Genes (37): DHX29 DDX4 PARP8 GZMA SETD9 ACTBL2 GZMK ESM1 SLC38A9 CCNO GAPT ANKRD55 MAP3K1 ITGA2 GPBP1 MTREX ISL1 IL31RA CDC20B PLK2 MIER3 NDUFS4 HCN1 HSPB3 IL6ST SNX18 MOCS2 ARL15 RAB3C ITGA1 GPX8 MCIDAS PDE4D FST EMB PELO PLPP1
Column: 12967_2024_4968_MOESM2_ESM.xlsx-Table_S8_Significant_cytobands-Unnamed_44

Genes (54): CRBN ARPC4-TTLL3 CNTN4 TATDN2 BRPF1 THUMPD3 SRGAP3 SEC13 SLC6A11 PRRT3 ATP2B2 EDEM1 CPNE9 OGG1 LHFPL4 IL5RA SLC6A1 LMCD1 GRM7 RAD18 CIDEC ITPR1 MTMR14 TADA3 VGLL4 IL17RE IL17RC SSUH2 BRK1 GHRL CHL1 IRAK2 ARL8B BHLHE40 HRH1 JAGN1 TRNT1 VHL SUMF1 SETD5 CAV3 ARPC4 CRELD1 TTLL3 FANCD2OS CAMK1 EMC3 ATG7 CNTN6 RPUSD3 LRRN1 OXTR FANCD2 SETMAR
Column: 12967_2024_4968_MOESM2_ESM.xlsx-Table_S8_Significant_cytobands-Unnamed_45

Genes (807): ZNF257 FXYD1 ZNF226 HSD17B14 DLL3 CD33 CBLC EMP3 ZNF506 RASGRP4 DACT3 CA11 SYNGR4 ZNF44 ZNF780A BORCS8 SMIM7 CCDC97 RTBDN ZNF790 MAU2 RFXANK CACNA1A ZNF486 NTF4 CD177 ZNF700 GIPR ZNF439 ZNF208 KCNN1 MYBPC2 SIGLEC16 SULT2A1 DMWD FLT3LG GIPC1 CYP2S1 RYR1 CRLF1 KLK2 ZNF780B ZNF614 CGB1 CHST8 PRR12 KCTD15 ZNF566 MYO9B UBA2 ZNF404 APOC2 CABP5 CEBPA IGFL2 ETHE1 ARHGAP35 VASP ZNF432 EPS15L1 ERF ZC3H4 PSMD8 NOVA2 SPRED3 SLC1A6 CLPTM1 GET3 MIA CLDND2 LIN7B AKT1S1 ZNF382 OR10H4 DMAC2 INSL3 CLIP3 PHLDB3 HRC MVB12A NUDT19 PSG8 LMTK3 GRWD1 HNRNPUL1 SHKBP1 PGLYRP2 PDCD5 ZNF763 PALM3 HAUS8 MED26 SACK1E ALKBH6 ATP13A1 FFAR1 POU2F2 ZFP82 ZNF569 RUVBL2 ZNF585B CYP2B6 ADM5 ZNF507 KCNC3 BSPH1 SIGLEC12 APOE ARMC6 CASP14 YIF1B FARSA PRDX2 ZNF493 U2AF1L4 ITPKC SUGP1 ADGRL1 IGFL3 PGLS PGLYRP1 CYP4F8 DKKL1 COX7A1 TMEM145 ZNF570 SPINT2 FFAR2 ZSWIM4 IL4I1 FKRP GYS1 ZNF599 CCDC8 ZNF878 C5AR2 LRFN1 GSK3A IFNL1 ZNF20 VRK3 RBM42 ACP4 ZNF729 ZNF568 BORCS8-MEF2B JUND USHBP1 DYRK1B AP2S1 TIMM50 SAMD4B PPP1R14A ZNF93 TULP2 OCEL1 ZNF136 ZNF302 WIZ LRRC4B INAFM1 POLR1G KLK10 CGB5 ELL SLC7A10 OR1I1 ZNF567 NR1H2 ANKLE1 KCNJ14 CD22 FTL CILP2 CXCL17 GTPBP3 KLK7 TMEM38A FBXW9 ZNF99 ZNF564 SERTAD3 GDF1 NXNL1 CEACAM8 ETFB GCDH DMPK BCL2L12 SIGLEC9 TMEM147 CPT1C NECTIN2 TSKS NANOS3 DNAJB1 IZUMO1 CRX DHX34 HNRNPL KLK12 APLP1 HAMP GARRE1 PPP5C ZNF526 CCDC61 FBXO17 FGF21 PSG6 SIGLEC10 TDRD12 CEACAM20 COQ8B ZNF235 PSG9 CCNE1 SSBP4 DDA1 NPHS1 TNPO2 EMC10 YJEFN3 ANO8 SYNE4 PAK4 TRMT1 RHPN2 ZNF430 ZNF98 EIF3K ACTMAP ZNF100 MAP1S CEACAM1 DAND5 ZNF175 RAB3A SLC17A7 CYP4F22 FPR1 ABHD8 IGLON5 ZNF799 SLC25A42 LSR CC2D1A FXYD3 VSIG10L CEACAM6 TPM4 ZNF180 KXD1 PAFAH1B3 MAP4K1 SYCE2 PRMT1 PRR19 SNRPD2 CCNP PLVAP FKBP8 OR7A10 OR7C2 HIF3A ZNF473 ZFP36 ZNF225 THAP8 ISYNA1 KLK14 KDELR1 GADD45GIP1 CHERP SERTAD1 NR2F6 RPS16 PTGER1 LGALS7 PBX4 HAS1 HPN PIH1D1 OPA3 PGPEP1 CEACAM19 BABAM1 EHD2 ZBTB32 OR10H3 PSG7 C19orf12 ZNF296 RFX1 KLK6 LSM14A ZNF221 RAD23A MAMSTR IER2 BCKDHA ZNF442 MAN2B1 ZNF285 KRTDAP FOXA3 DHDH TM6SF2 ZNF222 SBSN MARK4 CEACAM4 ZNF792 PPP1R15A MAG WDR83OS RPL18A RASIP1 PEPD LIG1 TYROBP PRX GAPDHS NACC1 CPAMD8 HOMER3 ZNF443 RLN3 RPL13A CATSPERG C5AR1 FXYD5 ZNF283 KLK11 FBXO27 CLEC17A EXOSC5 B9D2 F2RL3 CYP4F12 ARRDC2 CALR JAK3 SYCN FCGBP PAF1 LSM4 CYTH2 LIM2 PPP1R13L SLC7A9 LRP3 STRN4 LGALS4 SLC35E1 ZNF573 KLK4 DBP COPE ZNF563 KLK15 CYP2A13 ZNF793 ZNF350 RABAC1 SIRT2 BRME1 ZNF571 CYP2A6 EID2B ZNF676 ODAD1 DDX39A SIGLEC8 LIN37 FPR2 HOOK2 ZNF738 PTOV1 DHPS ZNF112 ARHGEF1 FCGRT SULT2B1 IFNL2 NUCB1 CEP89 NCCRP1 ZNF230 NAPSA PNMA8A ZNF429 BCAM CYP4F2 ERICH4 ZNF577 PSENEN ZNF540 ZNF615 ZNF649 TRAPPC6A SIGLEC14 POLR2I HACL2 KLK13 TSLIG3C AP1M1 UBA52 FAM187B PSG5 PRKD2 FAM32A SHANK1 SYDE1 OR10H5 SELENOW PSG11 ZNF492 NCAN TOMM40 ARHGAP33 OR7A17 WDR87 PVR NUP62 DMKN GATAD2A URI1 ZNF527 XRCC1 SARS2 BCL3 CAPNS1 PKN1 DCAF15 NANOS2 IFNL3 NKPD1 WDR62 KLK3 GMIP FUT2 ASPDH TSSK6 TMEM143 ATP4A FFAR3 MAP3K10 BRD4 ZNF850 ZNF69 SYT3 TMEM161A C19orf44 C19orf73 ZNF576 WTIP NFIX RASAL3 PROSER3 FOSB RCN3 LHB IGFLR1 ECH1 SPTBN4 RSPH6A LYPD5 ZNF14 ZNF675 COX6B1 ADGRE2 NOP53 CD79A GMFG ATF5 LTBP4 USF2 CEBPG TTC9B LYL1 KLHL26 FAAP24 KPTN CYP4F3 KCNN4 CCDC9 CEACAM18 RPS11 ZNF43 POP4 DDX49 ZNF229 TBC1D17 RAB8A SIN3B RGS9BP PSG2 C19orf81 SPIB CEACAM21 AKT2 SLC27A1 CLC BCAT2 WDR83 CLEC11A SCN1B CARD8 PSG3 ELSPBP1 FCHO1 LGALS7B OR10H1 TEKTL1 ZNF541 KCNA7 PNMA8B TMEM221 ACTN4 PRRG2 LGALS16 SIGLEC11 ZNF844 PLAUR RTN2 SIGLEC5 NFKBID FBXO46 SPACA4 ANKRD27 CEACAM16 CRTC1 DPF1 AKAP8L PSG4 ZNF146 MEGF8 GRIK5 PLD3 ZNF546 PDCD2L RELB ZNF724 HCST GPI UNC13A BLOC1S3 ZNF181 SAE1 MRI1 PLEKHG2 OR10H2 PPFIA3 LEUTX NUMBL COMP CGB7 SIPA1L3 ZNF333 KLK1 ZNF260 ZNF626 CTU1 UPF1 IL12RB1 TEAD2 IGFL4 MYPOP MEF2B MYH14 TRIR CIC CCDC124 PRKACA IRF3 TMEM59L NOTCH3 FUZ ZNF233 FXYD7 ZFP14 LRRC25 SPHK2 JUNB PRODH2 ZNF383 TMEM160 CIB3 NKG7 GNG8 ZNF791 ZNF420 TRPM4 SUPT5H NFKBIB ZNF565 MRPL34 NIBAN3 TGFB1 FBL ZNF30 ZNF536 CERS1 YJU2B SRRM5 TSHZ3 APOC1 EPHX3 DPY19L3 GRAMD1A SLC6A16 KLC3 MAST3 SYMPK IGFL1 GPR4 BAX LPAR2 ZNF101 ALDH16A1 UPK1A FPR3 ERCC1 ZNF709 ZNF45 NR2C2AP KLK9 MPV17L2 ZFP30 ZNF714 KASH5 HAPLN4 CALR3 PDE4C KLK8 PNKP RPL18 ZNF85 CGB8 QPCTL MRPS12 IGSF23 FUT1 ZNF114 GDF15 JOSD2 GPR32 STX10 REX1BD ZNF613 MEIS3 ZNF575 IFI30 APOC4 RNASEH2A HIPK4 TECR C19orf53 DMRTC2 KLK5 ZNF254 UQCRFS1 PSG1 LRFN3 BLVRB GGN MED29 ZNF829 PLEKHF1 ZNF227 IZUMO2 RPS19 EML2 DEDD2 C19orf33 SAMD1 BICRA ZNF90 CLASRP GEMIN7 NPAS1 CYP4F11 SDHAF1 ZNF490 SMG9 GRIN2D ZNF737 RINL ZNF461 IRF2BP1 SIGLEC7 COLGALT1 PPP1R37 OR7A5 GARIN5A BEST2 RAB4B DNASE2 CNFN NWD1 ZNF681 AP2A1 ZNF155 POLD1 RRAS ADGRE3 CYP2F1 LGI4 LGALS13 PTH2 CKM NTN5 MED25 SLC5A5 IQCN NDUFA13 ZNF224 ZNF223 AKAP8 LYPD4 ZNF875 EID2 CEACAM3 TPRX1 MAST1 CEACAM7 SIGLECL1 CEACAM5 USE1 PLEKHA4 PIK3R2 ASF1B KCNK6 HAUS5 VSTM2B HSH2D ZNF284 HSPB6 ZNF585A SNRPA NAPA SLC1A5 CAPN12 SUGP2 SIGLEC6 EXOC3L2 IRGQ CD37 PPM1N BST2 SCAF1 ETV2 ERCC2 ZNF607 PTGIR SLC8A2 CGB2 ZNF529 KLF2 B3GNT8 ATP1A3 BBC3 PSMC4 TBCB ACP7 SPACA6 LGALS14 TMEM91 NDUFB7 PODNL1 SNRNP70 CADM4 ZNF345 KLF1 ZNF433 ZNF574 CALM3 EGLN2 IL27RA OR7C1 CYP2A7 PLA2G4C TEX101 IRGC LYPD3 NOSIP SELENOV AXL ZNF708 ZNF253 GPATCH1 ZNF682 KIRREL2 ZNF428 SIX5 LIPE RPSA2 SCGB2B2 C19orf47 WDR88 B3GNT3 ZNF726 ZNF91 ZNF431 ZNF625 ZNF234
Column: 12967_2024_4968_MOESM2_ESM.xlsx-Table_S8_Significant_cytobands-Unnamed_46

Genes (19): KRTAP10-4 KRTAP12-4 TSPEAR KRTAP10-5 KRTAP10-3 KRTAP12-3 KRTAP10-10 KRTAP10-12 KRTAP10-1 KRTAP10-6 KRTAP12-1 KRTAP12-2 KRTAP10-7 KRTAP10-8 KRTAP10-9 KRTAP10-2 KRTAP10-11 LRRC3 UBE2G2
Column: 12967_2024_4968_MOESM2_ESM.xlsx-Table_S8_Significant_cytobands-Unnamed_47

Paper: PMC10880258 (part 2 of 2)
